Paper: PMC11794034
Gene lists read by software from the paper's tables and supplementary files (Rummagene). Names were converted to human gene symbols, whatever the organism studied; row order is not kept.

Column: v1.xml-Table_1-Gene
Genes (9): MLDHR, MTLN, ASNSD1, TINCR, NCBP2AS2, STMP1, TMEM238L, SMIM30, SMIM22
